Source: Rummagene, which extracts columns of genes from supplementary tables. Genes are given as human symbols even where the study used another organism, and not in the table's order.

Genes (983): AAAS, ABCA4, ABCB4, ABHD4, ABL1, ACAN, ACER2, ACP5, ACTN1, ACTN2, ACTN3, ACTR10, ACVR2B, ADAM22, ADAM29, ADAMTSL2, ADCYAP1R1, ADGRV1, ADH1C, ADIPOQ, ADRB2, AGAP3, AGER, AGTR1, AGXT, AHSG, AIPL1, AK5, AKT1, ALDH1A3, ALDH6A1, ALS2CL, AMER2, AMN1, AMOT, ANGPT1, ANGPT2, ANKRD1, ANKRD54, ANXA2, AP3M2, APEX1, APLNR, APOA5, APOE, APPL1, ARB2A, ARHGAP35, ARHGEF15, ARHGEF2, ARHGEF7, ARL3, ARRDC3, ASPH, ATIC, ATP1B1, ATP2B4, ATP5F1E, ATP5ME, ATP6V1B1, ATP8B3, ATXN3, AVP, AVPR2, AZU1, B2M, B3GNT8, B4GALT1, B4GALT6, BAAT, BAX, BBS4, BCAR1, BCL2, BCL6, BCR, BEND3, BGLAP, BHMT, BICD1, BID, BIRC2, BMP2, BMP4, BMP7, BMPR2, BRAF, BRS3, BSG, C1GALT1, C1QTNF2, C1QTNF3, C2CD5, C3, C4BPB, C5AR2, C6orf89, C8A, CACNB3, CACNG1, CACYBP, CALCR, CALM3, CAMK2A, CAMK2G, CAMTA1, CAPZA1, CARD11, CARD14, CARD8, CBFB, CBL, CBR3, CCK, CCL19, CCL21, CCL3, CCL7, CCL8, CCN2, CCNB1, CCNI, CCR2, CD320, CD40LG, CD74, CENPM, CEP120, CEP164, CEP192, CHI3L1, CHMP4A, CHMP4B, CHMP4C, CHN1, CHP1, CHRD, CHRDL2, CHRNA4, CHRNA7, CHRNB3, CHRNB4, CHUK, CISH, CLASP2, CLDN1, CLDN5, CLDN6, CLN3, CMPK2, CNKSR3, CNOT11, CNR1, COL1A1, COL2A1, COL6A3, COMMD1, COPZ2, CORO7, CPEB2, CPLX4, CPTP, CRADD, CRK, CRTC2, CRY1, CRYM, CRYZ, CSF1, CSF3, CSGALNACT1, CSH1, CSNK1A1L, CSNK2A2, CTNNA1, CTNNB1, CTSS, CTTN, CUEDC2, CUX2, CX3CL1, CXCL17, CXCL9, CYB5R3, CYP1B1, CYP26B1, DAAM2, DAB1, DAB2, DACT1, DACT3, DAGLA, DAPK1, DAZL, DBH, DCUN1D3, DDB1, DDR1, DDX18, DDX5, DEFA3, DEFB1, DENND1A, DERL2, DHCR24, DHX36, DIMT1, DKK1, DKK3, DLG3, DLX1, DLX2, DMRTA2, DMTN, DNASE1, DNMBP, DNMT1, DPM2, DSG4, DTL, DTX3L, DUS3L, DUSP7, DVL1, DVL3, DYDC2, E2F3, ECT2, EDN3, EFNA2, EFNA3, EFNA5, EFNB3, EFR3A, EGLN1, EIF2AK1, EIF2B1, EIF4EBP1, EIF4G1, ELANE, ELFN1, ELK1, ELP5, ENG, ENO1, ENPP1, EP300, EPB41L2, EPB41L5, EPHA3, EPHA7, EPHB2, EPHX2, EPOR, EPS8L1, ERBB2, ERCC1, ETV1, EXOC5, EZR, F11R, F2, F2R, F2RL1, F2RL2, F3, F8, FABP1, FADD, FASTKD3, FBH1, FBXL20, FBXO31, FBXO4, FBXO45, FBXO7, FBXW7, FBXW8, FERMT1, FERRY3, FES, FGA, FGD1, FGF10, FGF13, FGF18, FGF19, FGF2, FGFR1, FGFR2, FGR, FHDC1, FIG4, FLNA, FLRT1, FMOD, FOLR1, FOXL2, FOXP1, FRMD6, FSCN2, FSD1, FUT4, FXN, FYN, FZD3, FZD6, GABARAP, GABBR1, GADD45A, GAK, GAL, GALNT5, GALR1, GATA5, GBP5, GCDH, GCK, GCNT7, GDI1, GEN1, GHRH, GJB3, GLI1, GLI2, GLI3, GLRA1, GLUL, GMFB, GNAI1, GNAI2, GNL3, GOLGA6C, GP1BA, GPBAR1, GPI, GPM6A, GPR174, GPR18, GPR33, GPR37, GPSM2, GPX1, GPX6, GRAMD2A, GRIN2A, GRIPAP1, GRM1, GRM4, GSK3A, GSK3B, GSTM2, GTF2A1L, H2AC25, H2BC15, H3C8, H4C14, HAS2, HAUS8, HAVCR2, HCN1, HDAC2, HDAC4, HDLBP, HEPH, HES1, HES5, HESX1, HEYL, HFE, HGF, HGS, HIF1A, HLA-DMB, HLA-DQB1, HMGB4, HNF4A, HOXC8, HPGD, HRG, HSD17B12, HSD17B2, HSD17B4, HSF4, HSPA13, HSPA8, HSPB6, HSPD1, HUS1, HYAL3, ICAM1, ID1, IDE, IDO1, IFNA16, IFNA2, IFNA7, IFNG, IFNK, IFNL1, IFRD1, IFT56, IGF1, IHH, IL12A, IL13, IL15, IL31RA, IL38, IL4, IL5, IL6ST, ILK, INHBA, INO80, INPP5K, INS, INSYN2A, IQSEC3, IRAK2, IRX3, ISG15, ISLR2, ISM1, ITGA2, ITGA3, ITGA9, ITGAV, ITGB3, IYD, JPH1, JPH3, JUN, KARS1, KCNA2, KCNH3, KCNIP2, KCNIP3, KCNJ4, KCNQ1, KCNS2, KCNV1, KDM1A, KEAP1, KHDRBS2, KIF3B, KIF5B, KMT5A, KPNA4, KPTN, KRT1, KRT16, KRT18, KRTAP8-1, LAMA1, LAMP3, LBP, LCP2, LEP, LGALS9, LGR4, LGR6, LHX2, LIF, LIG3, LILRA5, LILRB1, LIMCH1, LIPC, LMO4, LMOD1, LMOD2, LMOD3, LMX1A, LONP2, LPIN2, LRP5, LRP8, LRRC10, LRRFIP1, LSM14A, LTV1, LYAR, MAD2L1, MAGEL2, MAP1LC3C, MAP1S, MAP3K10, MAP3K11, MAP3K3, MAPK13, MAPK14, MAPK3, MAPKBP1, MARK2, MBD3L1, MC3R, MCM2, MCMBP, MED1, MEDAG, MEF2C, MEFV, MEGF8, MEIS1, METTL14, MISO1, MLC1, MMP14, MMP3, MMP8, MOV10, MPC1, MPC1L, MRE11, MRPL11, MRPL43, MSH2, MSN, MT-ND4, MTA1, MTBP, MTCL1, MTG2, MTMR7, MTNR1B, MTOR, MTUS1, MUC1, MUC19, MYDGF, MYF6, MYH14, MYH4, MYO15A, MYOG, NADK, NCF1, NCKAP1, NCKAP1L, NDFIP1, NDST1, NDUFS6, NEDD1, NEU2, NFATC4, NFKB1, NFKBIB, NHERF1, NHLH2, NIN, NINJ1, NKAIN4, NKX2-1, NKX2-5, NKX2-6, NLRP3, NLRX1, NNT, NODAL, NOG, NOS3, NOTCH1, NOTCH2, NOTCH3, NOX4, NOX5, NPAS4, NPC1, NPHS1, NPHS2, NPPA, NPR2, NR3C1, NR4A2, NR4A3, NRP1, NSDHL, NT5C3A, NTMT1, NTRK2, NTRK3, NUDC, NUMB, NUP98, OBSL1, OCSTAMP, ONECUT2, OPN3, OR10Q1, OR5B17, OR5D18, OR9A2, OR9Q2, OSBPL1A, OTOP1, OXA1L, PABIR1, PACSIN3, PADI2, PADI4, PAF1, PANK2, PARK7, PAX2, PAX6, PAX8, PBX3, PCDH8, PCDHA3, PCK1, PCNA, PDCL, PDE1B, PDE4D, PDE6C, PDGFB, PDGFRA, PDGFRB, PDIA2, PDP2, PEF1, PF4, PGAM1, PGLYRP1, PGLYRP2, PGR, PHLDA1, PHLDB2, PIAS1, PIAS2, PIF1, PIGG, PIK3C2A, PIK3R1, PIK3R2, PIK3R6, PINK1, PIP4K2A, PITX2, PKD1L3, PKM, PLA1A, PLA2G5, PLA2R1, PLD2, PLIN5, PLP1, PLXNA1, PNPLA1, POLE4, POLR2A, POPDC1, PPARG, PPEF2, PPFIA1, PPID, PPP1CB, PPP1R14C, PPP1R36, PPP2R2C, PPP2R5B, PPP3CA, PPP3CB, PPP4C, PRDM6, PRICKLE1, PRKACA, PRKD1, PRKN, PSAP, PSEN1, PSMA8, PSMB3, PSMB7, PSMB8, PSMC2, PSMC3, PSMD10, PSMD8, PSME1, PSMF1, PTGER4, PTGIS, PTK2, PTK2B, PTPRC, PTPRJ, PUM2, RAB21, RAB34, RAB38, RAB5A, RAC3, RAD23A, RADX, RANBP2, RANGAP1, RBM22, RBM24, RBM4B, RBMY1F, RBPJ, RBX1, RC3H2, RCAN3, RCL1, RDX, RET, RETN, RFFL, RFTN1, RGN, RGPD8, RGS2, RGS4, RGS8, RHOC, RHOF, RHOG, RIMBP2, RIPK1, RIPK3, RIPPLY2, RMI2, RNF10, RNF185, RNF19A, RNF2, RNF31, ROCK1, ROPN1B, RP1, RPL19, RPL38, RPS2, RPS27A, RPS27L, RPS6KB1, RPS8, RPUSD4, RRAGC, RRP1B, RRP7A, RRP8, RRS1, RSPH4A, RSPO2, RTL4, RTN4RL2, RUNX2, RXFP2, RXRG, S1PR1, S1PR2, SALL1, SAMM50, SASH1, SASH3, SATB2, SAXO1, SBDS, SCAI, SCD, SCGB2A1, SCN4B, SCN5A, SCYL2, SEC31A, SENP2, SERPINE1, SERPING1, SETX, SEZ6, SFPQ, SFRP1, SFXN3, SGK3, SH3GLB1, SH3PXD2B, SHH, SHISA5, SHLD1, SHLD2, SHPK, SHQ1, SIRT4, SKA3, SKI, SKIC8, SKIL, SKOR1, SKP2, SLA2, SLC10A2, SLC11A1, SLC16A11, SLC17A7, SLC18A2, SLC1A4, SLC25A33, SLC2A12, SLC30A7, SLC30A8, SLC35A5, SLC35D1, SLC38A4, SLC38A7, SLC4A10, SLC5A10, SLC5A8, SLC7A3, SLC8B1, SLC9A1, SLC9B1, SLC9B2, SLCO1B3, SLIT3, SLITRK1, SMAD1, SMAD2, SMAD3, SMAD5, SMAD7, SMG6, SMO, SMURF2, SNAI2, SNTA1, SNW1, SNX9, SOCS1, SOCS6, SOD1, SOX17, SOX9, SPATA24, SPG11, SPI1, SPIN3, SPRED2, SPTBN2, SRD5A2, SRF, SRI, SSTR1, SSTR4, STAP2, STAT3, STAT5B, STH, STK11, STK3, STK39, STMN3, STPG1, STRAP, STX4, STX5, STXBP4, SYMPK, SYNDIG1, SYT11, SYT3, SYT4, SYT9, TADA1, TAF9, TAF9B, TAL2, TBC1D22A, TBC1D32, TBC1D4, TBC1D8, TBL1XR1, TBX1, TBX20, TBXA2R, TBXT, TEK, TENT4A, TERF1, TERT, TESC, TEX14, TFIP11, TGFB1, TGFB2, TH, THBD, THBS4, THNSL2, THRB, THY1, TIAL1, TIGD5, TIRAP, TLN1, TLR4, TLR9, TMC1, TMC6, TMEM100, TMEM11, TMEM120A, TMEM38A, TMOD2, TMPRSS3, TNF, TNFAIP3, TNFRSF14, TNFSF11, TNFSF4, TNIP3, TOMM34, TONSL, TOP2B, TOR1A, TP53BP1, TPCN2, TPH1, TPM1, TRIAP1, TRIB2, TRIM11, TRIM62, TRIM67, TRPC1, TRPC5, TRPV4, TSEN34, TSHR, TSPOAP1, TSPY1, TTBK1, TTL, TTLL1, TWF2, TXNDC17, TYMS, TYRO3, UBA52, UBASH3B, UBXN2B, UGT1A3, UMOD, UNC13A, UPP1, UPRT, UQCC2, USB1, USF1, USP14, USP17L2, USP44, USP50, UXS1, VANGL2, VASH1, VCP, VIT, VPS25, VPS35L, VSIG4, WAS, WDR1, WFDC1, WNK4, WNT11, WNT2, WNT4, WNT5A, WNT6, WWP2, XKR6, XYLT1, YEATS2, ZC3H12A, ZDHHC3, ZIC3, ZNF91, ZNRF4, ZSWIM5
Column: bt-30-1-98-supple2.xlsx-GO_BP-Unnamed_122

Genes (982): ABCA1, ABCB7, ABHD6, ABITRAM, ABL1, ACAA1, ACACA, ACADL, ACE, ACIN1, ACKR4, ACOD1, ACSL3, ACSL5, ACSM6, ACTN1, ACTN2, ACTN4, ACVR2A, ACVR2B, ADAMTS13, ADCY7, ADCYAP1, ADCYAP1R1, ADD2, ADGRB1, ADGRL2, ADORA1, ADRA1A, ADRA1B, ADRA2A, ADRA2C, ADRB3, AFG1L, AGAP2, AGO1, AHI1, AHNAK, AIF1, AJM1, AKT1, ALDH1A2, ALDH5A1, ALDOA, ALKAL2, ALOX12, ALOX15, AMELX, AMER1, AMOTL1, ANAPC2, ANAPC4, ANGPT1, ANKRD27, AP2M1, APEX1, APOA1, APOC4, APOD, APP, ARB2A, ARC, ARCN1, AREG, ARFGAP1, ARHGAP26, ARRDC4, ARV1, ASAH2, ASL, ATAD5, ATF4, ATL3, ATOH1, ATP2A2, ATP2C2, ATP5F1A, ATP5F1D, ATP5PF, ATP6V0E2, ATXN10, ATXN1L, AURKA, AURKB, AVPR1A, B3GAT1, B4GALT5, BACE1, BAG3, BAIAP3, BAP1, BAZ2A, BBC3, BCL11A, BCL3, BDKRB1, BECN2, BET1L, BIK, BIN1, BLOC1S5, BLZF1, BMP10, BMP4, BMP7, BMPR1A, BMPR1B, BOP1, BPIFB1, BRDT, C1QA, C1QTNF4, C5AR2, C8B, CABIN1, CACTIN, CACUL1, CAD, CALM1, CAMK2B, CAMK2D, CAPN2, CAPZA2, CASP3, CAT, CATSPER1, CATSPERB, CAV1, CBLB, CCDC22, CCDC88B, CCL1, CCL11, CCL13, CCL19, CCL23, CCL25, CCL4, CCL5, CCN1, CCN3, CCNA2, CCNB1, CCNY, CCR2, CCT3, CD14, CD177, CD209, CD244, CD28, CD40, CDC50B, CDKL3, CDKL5, CDON, CEACAM1, CEND1, CENPO, CEP164, CFAP157, CHADL, CHMP1B, CHRM5, CHRNA10, CHRNA3, CHRNA7, CHRNB1, CHRNB2, CHRNB4, CHUK, CIDEA, CKS1B, CLASP1, CLDN1, CLDN5, CNGB1, CNIH2, CNIH3, CNKSR3, CNNM4, CNOT1, CNTF, CNTN2, CNTN4, CNTRL, COL3A1, COL7A1, COLEC12, COMMD1, COQ10B, CORO1C, COTL1, CPT1C, CRADD, CREB3L4, CRKL, CRY2, CS, CSF1, CSF1R, CSH2, CSN1S1, CSNK2A1, CSNK2B, CST3, CTC1, CTNNA1, CTNNA2, CTNNB1, CTNNBIP1, CTSB, CTSZ, CTTN, CUZD1, CXCL10, CYB5R3, CYP1B1, CYP27B1, CYP2W1, CYP7A1, CYREN, DAB2, DCANP1, DCN, DDB2, DDIT3, DDR2, DDRGK1, DDX19A, DDX39B, DDX6, DEFB4A, DENND1B, DERL3, DEUP1, DGAT2, DGKI, DHRS7C, DHX36, DIAPH1, DKK1, DLX2, DLX5, DMAP1, DMRTC2, DNAAF4, DNAJC30, DNASE1, DNASE1L3, DNM2, DOC2B, DOT1L, DPAGT1, DPF2, DPP4, DPT, DSEL, DUSP8, DVL1, DVL2, E2F4, E2F7, ECT2, EDN1, EDNRB, EED, EEF1AKMT2, EFNA3, EFNB2, EGFLAM, EGFR, EGR2, EID1, EIF2S3, ELOVL5, ELP1, EMC10, ENDOG, ENSA, EP300, EPB41L5, EPHA1, EPHB1, EPHB3, EPHX1, EPHX2, EPS8, EPS8L2, ERCC2, ERCC6, EREG, ERN1, ETV1, EVL, EXOC2, EXT1, F2R, F2RL1, F9, FABP3, FABP5, FAF1, FAN1, FBN1, FBXO31, FBXO7, FBXW7, FCER1G, FCHO2, FEM1A, FEN1, FER, FFAR3, FGB, FGF13, FGF16, FGF7, FGFR2, FGFR4, FGG, FHL2, FIS1, FLCN, FLRT3, FMN2, FMR1, FNIP1, FOXC1, FOXC2, FOXG1, FOXH1, FOXO1, FRG1, FTSJ1, FUT5, FUT7, FYN, FZD5, FZD7, GABARAPL1, GABARAPL2, GABRA1, GADD45A, GAMT, GATA4, GCG, GCH1, GCK, GCN1, GDF3, GET3, GFM1, GHRHR, GJA10, GJA5, GJB5, GLI3, GLMN, GNAI2, GNAS, GNRH1, GOLT1B, GPAM, GPAT4, GPC3, GPD1L, GPM6B, GPR35, GPR52, GPR65, GPX1, GRB2, GRIN2C, GRM4, GSK3B, GSTP1, GSX2, GTSE1, GUCY1A1, H2BC14, H3C12, HAND1, HAUS2, HEMK2, HGF, HIF1A, HK2, HLA-DPA1, HLA-DQB2, HM13, HMGB2, HMGCR, HOOK3, HOXC9, HRG, HSD11B2, HSF1, HSP90B1, HSPB1, HTR2B, HTRA2, HYAL1, IBTK, ID2, IFNA17, IFNA4, IFNA8, IFNL1, IFNL3, IFNW1, IGF1, IGF2, IHH, IK, IL10, IL12B, IL18RAP, IL1B, IL21, IL23A, IL26, IL36G, IL4R, IL6, IL6R, IL7, INHBB, INSR, IP6K2, IQGAP2, IQGAP3, IRAK3, IRS2, IRS4, IRX1, IRX3, ITGA4, ITGAM, ITGB1BP2, ITGB2, ITGB5, ITLN1, ITPR1, JAGN1, JAK2, JMJD6, JPH2, JUP, KARS1, KCNB1, KCNE2, KCNH5, KCNIP2, KCNJ5, KCNS3, KDM1A, KEL, KIF24, KIF3B, KLC1, KLF4, KLRK1, KMT2E, KPNA5, KRT17, KRTAP11-1, LATS1, LAX1, LCE1A, LCK, LCN2, LDLRAD4, LGALS12, LGMN, LGR4, LHCGR, LHX9, LIF, LIG4, LIMK1, LIPE, LIPG, LMOD1, LOX, LOXHD1, LPCAT2, LRP1, LRP4, LRRC32, LRRK2, LRTOMT, LYG1, LYN, MACROD2, MACROH2A1, MAD2L1, MAGEL2, MAGOHB, MAOB, MAP3K11, MAP3K7, MAP3K8, MAPK1, MAPK3, MAPK8, MAPRE3, MARK2, MAU2, MB, MC4R, MCM4, MEF2D, MEIS3, MEMO1, MEOX2, MESD, METAP1, METTL21C, MFAP2, MFF, MFN2, MICB, MID2, MINDY2, MLH1, MLLT6, MLST8, MMP12, MMP16, MMP20, MMP8, MMP9, MOCS3, MPL, MRNIP, MRPL45, MRPL9, MSH4, MSX1, MT-ND4L, MT1X, MT3, MTM1, MTMR2, MTNR1B, MTOR, MUC20, MUC21, MYDGF, MYH6, MYL2, MYO1C, MYO3A, MYO5A, MYOCD, MYOZ1, MZB1, NACC2, NAIF1, NBN, NCKAP1L, NCMAP, NDE1, NDUFA13, NDUFS8, NECTIN2, NEDD4, NEK11, NETO1, NEUROD6, NEXMIF, NFAM1, NFE2L1, NFE2L2, NFKBIL1, NGF, NHERF1, NHP2, NIPBL, NKX2-2, NKX2-5, NLGN3, NLRP2B, NLRP3, NMT1, NNMT, NNT, NOM1, NOS3, NOX5, NPFF, NPPA, NPPB, NPPC, NR1H4, NR2F2, NR4A2, NRG1, NRN1L, NSRP1, NT5C1B, NT5C2, NTF3, NUB1, NUP54, NUP98, NVL, ODF2L, OGFOD1, OLFM3, OMG, ONECUT1, OPA1, OPN1MW2, OR1S2, OR2A14, OR4K14, OR5AS1, OR5B17, OR5B21, OS9, OSBPL5, OSR1, OTOP1, OTUB1, P2RX1, P2RX2, P2RY8, PALLD, PANK2, PARD6A, PAX8, PBX1, PCBD2, PCDH9, PCDHA2, PCK2, PCTP, PDCD10, PDCD5, PDE1A, PDE6D, PDGFB, PDGFRA, PDGFRB, PF4, PGLYRP2, PGLYRP3, PGLYRP4, PHB1, PHKG2, PIK3C2B, PIK3R1, PIM1, PIM2, PINK1, PITX2, PIWIL1, PIWIL3, PKLR, PLA2G2F, PLA2G4F, PLCG2, PLK4, PLN, PLXNB1, POC1A, POLR2B, POR, PPARD, PPARGC1A, PPARGC1B, PPEF2, PPFIA2, PPP1CC, PPP2R3A, PPP3CB, PRDM9, PREX1, PRKAG2, PRKAG3, PRKCZ, PROCA1, PRODH, PROX1, PRRT2, PSAP, PSD3, PSMB11, PSMB4, PSMB8, PSMB9, PSMC3, PSMC4, PSMD9, PSME1, PSME2, PTCH1, PTK2, PTK2B, PTP4A3, PTPN22, PTPRF, PVR, PYDC2, RAB26, RAB3A, RAC1, RACGAP1, RAD1, RAD21L1, RAG1, RALB, RARS2, RASGRP3, RASIP1, RASSF2, RB1, RBM7, RBX1, RC3H2, RCHY1, RCN3, REG3G, REM2, RET, RGN, RGPD6, RGS4, RHOA, RHOG, RHOT2, RIC8A, RIF1, RIMBP3C, RIOK2, RIPK2, RIPOR2, RMC1, RNASEH2B, RNF10, RNF139, RNF157, RNF207, RORA, RPA1, RPGRIP1L, RPL21, RPL26L1, RPL39, RPS3, RPS9, RRAGA, RREB1, RRN3, RSPH9, RSPO4, RTN4, RUNX1, RYR1, S100A1, S100B, S1PR1, S1PR3, SALL1, SARAF, SASH3, SCFD1, SCGB1A1, SCGB2A2, SCIN, SCN10A, SCN5A, SCRIB, SDC1, SEC61B, SECTM1, SEH1L, SENP1, SENP5, SERP2, SERPINA3, SERPINE2, SERPINF2, SESTD1, SETD7, SETDB1, SETSIP, SFN, SFR1, SFRP2, SFTPD, SH3GL1, SHANK3, SHISA7, SHROOM2, SIRT1, SIRT3, SKIC8, SKIL, SLAMF1, SLC11A2, SLC12A1, SLC13A5, SLC16A1, SLC25A18, SLC25A23, SLC25A28, SLC26A9, SLC29A1, SLC35B2, SLC39A5, SLC43A1, SLC47A1, SLC4A1, SLC4A10, SLC6A15, SLF1, SLITRK1, SMAD2, SMAD4, SMAD7, SMAD9, SMOC1, SMPD1, SNAI1, SNAP25, SNX10, SOCS1, SOD1, SOD2, SOX11, SOX6, SOX9, SP100, SPARC, SPAST, SPICE1, SPIN4, SPOCK3, SPRTN, SRC, SRF, SRY, SSNA1, SSTR2, ST3GAL5, STAT1, STAT3, STAT5B, STK4, STXBP1, STXBP4, SULF1, SULT1A3, SVIP, SWI5, SYBU, SYMPK, SYP, SYT1, SYT2, SYT5, TAF10, TARBP2, TBC1D17, TBC1D25, TBX18, TBX2, TCF7, TCF7L2, TCL1A, TEKT4, TERF2, TESC, TET3, TGFB2, THBD, THBS1, THOC5, THY1, TIAM1, TIGAR, TIMELESS, TIMM21, TLR9, TMEM14A, TMEM161A, TMEM64, TMSB15B, TMSB4X, TNF, TNFAIP3, TNFRSF1A, TNFRSF21, TNFRSF4, TNFSF11, TNFSF4, TNFSF9, TOMM22, TP53, TRABD2A, TRADD, TRAF2, TRAK1, TREM2, TREML4, TRH, TRIM32, TRIM67, TRIM72, TRIM8, TRIP11, TRMT11, TRPA1, TRPC6, TRPM2, TRPV1, TSHR, TSPAN12, TSPAN33, TSPYL1, TTBK2, TUBA3E, TUBB, TUBB2B, TULP3, TUT7, TXLNG, TYMP, U2AF2, UBB, UBE2L6, UBE2W, UBR1, UBXN1, UCP2, UGT3A2, UNC13A, UPF1, UQCRB, USF2, USP17L2, USP43, USP50, VAV1, VEGFA, VIT, VPS4B, WDR1, WDR5, WDR70, WEE2, WIPF1, WLS, WNK3, WNT1, WNT2B, WNT3A, WNT4, WNT5A, WNT7A, WNT7B, WRNIP1, XCL1, XYLB, YOD1, YWHAE, ZBTB20, ZBTB46, ZBTB7B, ZC3H12A, ZCCHC4, ZFP36L1, ZKSCAN3, ZNF335, ZNF449, ZNF738, ZNF830, ZSWIM6, ZW10
Column: bt-30-1-98-supple2.xlsx-GO_BP-Unnamed_123

Genes (966): AACS, AARS1, ABCA4, ABCD1, ABCE1, ACP4, ACSL1, ACTA1, ACTN2, ACVR1, ACVRL1, ADAM17, ADAMTS16, ADAMTS8, ADAMTSL2, ADCY8, ADGRL3, ADH6, ADH7, ADIPOQ, ADM, ADM2, ADORA1, ADRA1A, ADRM1, ADTRP, AFAP1L2, AFF2, AGA, AGAP3, AGER, AGRN, AK4, AKR1B1, AKR1C1, AKT1, AKT1S1, AKT2, ALCAM, ALDH3B1, ALDOA, ALKBH1, ANAPC1, ANAPC15, ANGPT2, ANKRD50, ANXA1, ANXA7, AP2S1, AP3B1, APCS, APOA2, APOA4, APOB, APOBEC1, APOBEC3G, APOBEC3H, APOE, APP, APPL2, ARC, ARF1, ARHGAP12, ARHGAP35, ARHGEF10, ARHGEF10L, ARHGEF12, ARHGEF39, ARL2, ASB11, ASNS, ASTN2, ATCAY, ATF1, ATF6, ATG14, ATM, ATP2B1, ATP5PB, ATP6V0A2, ATP6V1C2, ATXN2L, AUNIP, AURKA, AVP, AVPR1B, AXIN1, AXL, AZIN2, B2M, BAD, BANK1, BCAS3, BCL2L1, BCL6, BCLAF1, BLOC1S1, BMP15, BMP6, BMP7, BNIP3, BOK, BRCA1, BRD1, BTC, C1QTNF1, C3, C8G, C9orf72, CABP2, CACNA1C, CACNA1D, CALM2, CAMK2D, CAMSAP1, CAPZB, CARD16, CARF, CARMIL1, CASC3, CAV3, CBLC, CBR4, CBX8, CCDC22, CCDC3, CCDC63, CCL13, CCL2, CCL21, CCL5, CCNB1, CCR1, CCR2, CD14, CD200, CD209, CD300A, CD320, CD79A, CD80, CD9, CDC42, CDC50A, CDH1, CDY2B, CENPU, CFAP43, CGAS, CHD7, CHEK2, CHI3L1, CHIA, CHMP1A, CHRNB2, CIDEB, CKS2, CLASP1, CLASP2, CLDN18, CLDN9, CLIC5, CNGA1, CNGB1, CNOT6L, CNOT9, CNR1, CNTN1, CNTN2, CNTNAP1, COBL, COCH, COG4, COL16A1, COPS5, COQ3, CPB2, CREB1, CRKL, CRMP1, CRTAM, CRY1, CSF1, CSF1R, CSF2, CSHL1, CSK, CSNK2B, CST1, CST3, CTNNB1, CTR9, CTSB, CTSH, CTSK, CTSZ, CUL3, CX3CR1, CXCL6, CXCR2, CYBA, CYP26B1, CYTH3, CYTL1, DACH2, DAG1, DBF4B, DCUN1D3, DDIT3, DDR2, DDX1, DDX25, DDX27, DDX3X, DGUOK, DHX9, DIS3L2, DKK1, DLL4, DLX5, DLX6, DMGDH, DMRTC2, DNAJC15, DNAJC24, DNASE1L1, DOC2A, DOCK1, DOLK, DOT1L, DPAGT1, DPY30, DRD2, DROSHA, DTL, DTX3L, DUSP10, DUSP15, DUSP9, DVL3, E2F5, EDN1, EEA1, EEF2K, EFEMP1, EFNA4, EFNB3, EGF, EGR3, EHD4, EIF4E, EIF4EBP1, ELANE, ELK4, ELOVL2, EMX1, ENDOG, ENO1, ENPP1, ENPP2, ENTPD5, ENTPD8, EP300, EPHA1, EPHA3, EPHB2, EPO, EPS8, ERCC2, ERCC6, EREG, ERGIC2, ERRFI1, ESR1, ETV2, EVC, EVI5L, EXOC7, F10, F2R, F5, FABP5, FAP, FCGR1A, FCGR2B, FER, FES, FGD2, FGF8, FGFR1, FGG, FGR, FHL2, FKBP4, FKBP6, FLAD1, FLOT2, FLRT1, FLT1, FMN1, FN1, FOXC1, FOXE3, FOXL2, FOXO3, FRG1, FUCA1, FUS, FUT6, FYN, FYTTD1, GAB1, GABRA2, GADL1, GATA2, GATA4, GBA2, GBX2, GCHFR, GDAP1, GEM, GFM2, GFPT1, GHSR, GLI1, GLRX2, GMFB, GNA13, GNAO1, GNAQ, GNB3, GNRHR, GOLPH3, GOPC, GPC3, GPC4, GPI, GPR183, GPR68, GPX1, GRB2, GRB7, GRK5, GSG1L, GSS, GSTP1, GSTZ1, H3C10, H4C16, HADHA, HAND1, HAND2, HAUS1, HDAC2, HDAC9, HEG1, HELB, HHLA2, HIPK2, HJV, HLA-DMB, HLA-DPB1, HLA-DRA, HLA-G, HMGCR, HMOX1, HOXC10, HPGD, HRG, HSF1, HSP90B1, HSPA14, HSPB1, HTR2B, IAPP, ID2, ID3, IFI16, IFNA10, IFNA21, IFNA5, IFT52, IFT88, IGBP1, IGFBP1, IGFBP3, IL12RB1, IL18R1, IL1B, IL1R1, IL33, IL4, IL6, IL7R, IMMP2L, INO80C, INPP5B, INPP5K, INS, INSIG2, INSRR, IQGAP1, IRAK1, IRAK4, IRX1, IRX3, ITCH, ITGA4, ITGB1, ITGB6, ITPR2, JAML, JUN, KARS1, KCNA1, KCNH8, KCNIP1, KCNJ11, KCNJ2, KCNU1, KDM1A, KDM3A, KDM4D, KDM6A, KDR, KEL, KIF13A, KIF14, KIFAP3, KIN, KIT, KLHL40, KMO, KRT24, KRT71, KRTAP13-4, KRTAP19-1, KRTAP5-1, KYAT3, LAMA3, LAMA5, LAMP2, LAMTOR1, LCE1B, LEF1, LEP, LGALS3, LGMN, LHX5, LIMS2, LIN28A, LIPG, LMNA, LPAR1, LPO, LRP1, LRRC4C, LRRC52, LTF, LYN, MAD2L1, MAGOH, MALT1, MAN1B1, MAP2K5, MAPK14, MAPK3, MAPK8IP2, MAPRE1, MARK2, MBD2, MBD4, MBIP, MBL2, MBNL3, MC5R, MCM6, MCU, MDM2, MECP2, MEF2C, MEI1, MESP2, MEX3C, MGMT, MGP, MICB, MIMS2, MINK1, MKI67, MLIP, MMP12, MMUT, MOS, MPO, MPST, MRPL1, MRTO4, MSH3, MSX1, MT-ND5, MT3, MTHFD1L, MTM1, MTMR9, MTOR, MUC21, MYADM, MYC, MYH7, MYL11, MYO9B, MYOD1, NANP, NBN, NCAPH, NCF1, NCK1, NCOR1, NDST3, NDUFAF1, NDUFV2, NECTIN2, NEDD4L, NEFL, NEUROD1, NEUROD2, NEUROG1, NEXMIF, NFE2L1, NFKB1, NHERF1, NKAP, NKX2-5, NKX3-1, NLGN3, NLGN4X, NLRP2B, NLRP3, NMT2, NOD2, NOG, NOS2, NOTCH1, NOX1, NPC1, NPPA, NPR1, NR1H2, NR2E1, NR2F6, NR4A3, NRAP, NRARP, NRK, NRP1, NSRP1, NTRK3, NTSR1, NUCKS1, NUDT1, NUP107, NUP54, OAZ3, OCA2, OCRL, ODAD3, OGT, OPA1, OR1S1, OR2A4, OR4L1, OR56A5, OR5A2, OR5B21, OR6B1, OR8K5, ORC1, OSBPL6, OTUB1, OTUD4, OXSR1, OXT, P2RX3, P2RX4, P2RY8, PABPC1, PADI2, PAFAH1B1, PAFAH1B2, PANK1, PARD3, PARP9, PATL2, PCDH8, PCDHA1, PCK1, PCSK9, PDAP1, PDE1B, PDE2A, PDGFB, PDGFRB, PDK2, PDPK1, PEA15, PEBP1, PEX14, PF4, PGLYRP2, PGLYRP3, PGS1, PHLDA2, PHLPP2, PICALM, PIGX, PIH1D1, PIK3C2G, PIK3CB, PIK3R2, PIN1, PINK1, PKM, PLAUR, PLIN5, PLPP6, PLS3, PLSCR1, PM20D1, PMAIP1, PNP, POC1A, POC1B, POLD4, POLR2C, POU1F1, POU4F2, PPARD, PPARG, PPP1R15A, PPP1R1B, PPP2CA, PPP2R1A, PRAG1, PRDM15, PRDM4, PRDX2, PRDX5, PRKAA1, PRKAG3, PRKCA, PRKCI, PRKD1, PRKDC, PRKN, PRKX, PRL, PRLH, PROX2, PRRC1, PRRX1, PSMB10, PSMB5, PSMB9, PSMC4, PSMC5, PSMD10, PSME2, PSMG2, PSPC1, PTAFR, PTCH2, PTEN, PTGER4, PTGS2, PTK2B, PTPA, PTPN22, PTPRO, PTPRS, PUM2, PWP1, PXYLP1, PYDC2, QSOX2, RAB21, RAB25, RAB3GAP2, RAB5A, RAC2, RAC3, RAD9A, RAET1E, RAN, RANGRF, RAP1A, RAPGEF1, RARA, RB1, RBM6, RBPJ, RCN3, RCOR1, RDX, REG3G, RELA, REST, RGCC, RGPD2, RHBDD3, RHEX, RHOA, RHOB, RHOXF1, RIGI, RIOK3, RIPK1, RIPK2, RIPOR1, RNASE10, RNF121, RNF20, RNF215, RNF43, RNF6, RNFT1, ROCK2, ROPN1B, RORA, RORC, RPA2, RPL22, RPL23, RPL36, RPL41, RPS10, RPS3A, RTN4, RUNX1T1, RUNX3, S100A7, S100A8, S1PR1, S1PR2, SARM1, SASH3, SBF2, SCAMP5, SCD, SCG2, SCIN, SCN10A, SCO2, SDAD1, SDC1, SDC4, SELENON, SEMA5B, SEMA6A, SETD2, SFPQ, SFRP1, SFRP2, SH3BP1, SHARPIN, SHROOM2, SHTN1, SIGLEC15, SIPA1L3, SIRPA, SIRPG, SIX1, SIX3, SKOR2, SLC12A2, SLC16A2, SLC25A12, SLC25A2, SLC25A37, SLC25A5, SLC26A2, SLC26A7, SLC2A12, SLC30A5, SLC36A3, SLC38A7, SLC39A12, SLC4A2, SLC6A18, SLC7A11, SLC8A1, SLC9A1, SLC9B1, SLC9B2, SLIT2, SLN, SMAD3, SMAD4, SMAD6, SMAD7, SMOC2, SMPDL3B, SMYD3, SNAI2, SNCB, SNRNP200, SOD2, SORCS3, SORL1, SOX15, SOX8, SPHK1, SPHK2, SPICE1, SPIRE1, SPP1, SPRN, SPSB4, SRC, SRCIN1, SRD5A1, SRF, SRGN, SRI, SRP9, SRPK3, SRRD, SRRM4, SRSF9, SSH3, SSTR3, ST6GALNAC4, STAG3, STAP1, STAR, STAT5B, STK11IP, STOM, STXBP2, STXBP3, SULF2, SUPT4H1, SV2A, SVBP, SWAP70, SYK, SYNJ2BP, SYT11, SYT2, SYT4, TACR2, TAF12, TAPT1, TARDBP, TBPL1, TBX19, TBX2, TBX5, TCAP, TCF7L2, TCTN1, TERT, TET1, TEX19, TGFB1, TGFB3, TIAM1, TIMM50, TLR4, TMBIM6, TMED2, TMEM132D, TMEM38A, TMOD1, TNC, TNF, TNFRSF14, TNFRSF1A, TNFRSF21, TNFSF4, TNFSF9, TNKS2, TNPO1, TNRC6A, TOMM34, TP53, TP53INP1, TPCN2, TPPP3, TPR, TRAF6, TRIAP1, TRIB3, TRIM46, TRIM52, TRIM59, TRIM6, TRMT112, TRPC1, TRPM1, TRPM2, TRPV3, TSC1, TSKS, TSPY3, TUBB, TWIST1, TYROBP, UBC, UBE2C, UBE2U, UBQLN2, UBXN8, UCP1, UCP2, ULK4, UNC93B1, UNG, UQCC2, UQCRC1, USB1, USO1, USP10, USP33, USP47, UTP20, UTRN, UVRAG, VANGL2, VARS2, VASN, VCAM1, VDR, VIP, VNN2, VPS4A, VTN, VWA2, VWC2L, WDPCP, WDR13, WDR33, WDR76, WFDC13, WNK2, WNT10B, WNT2B, WNT3, WNT3A, WNT5A, WNT7A, WNT9B, WRAP53, WWP2, XBP1, XCL1, ZC3H12A, ZNF366, ZNF385A, ZNF488, ZNF609, ZNF683, ZNF703, ZNRF3, ZPBP2, ZRANB3
Column: bt-30-1-98-supple2.xlsx-GO_BP-Unnamed_124

Genes (981): AANAT, AARS2, ABAT, ABCA5, ABCB7, ABCG1, ACADM, ACAN, ACAT1, ACOX1, ACSL1, ACSL3, ACSM5, ACTB, ACTG1, ADAM17, ADAMTS5, ADD1, ADGRB1, ADH4, ADORA1, ADORA2B, ADSS2, AEBP2, AGMAT, AGT, AGTR2, AICDA, AIPL1, AKIRIN1, AKR1B1, AKT1, ALDH1L2, ALDH3B2, ALKBH1, ALOX12B, AMPD1, ANK2, ANKRD6, ANO6, ANXA11, AP2B1, AP2M1, APAF1, APH1A, APIP, APOB, APOH, APP, AQP2, AQP9, AR, ARC, AREG, ARF1, ARHGAP33, ARHGAP4, ARHGAP40, ARHGEF18, ARHGEF19, ARHGEF7, ARIH1, ARK2C, ARL11, ARL2BP, ARL6IP1, ASB5, ASCL4, ASIC4, ASNS, ATAD2, ATF2, ATM, ATP5F1B, ATP5F1E, ATP5IF1, ATP5MC1, ATP5PO, ATP6V0E2, ATPSCKMT, AURKC, AVPR1A, AZU1, B2M, B4GALNT1, BAD, BCAR3, BCR, BECN1, BGN, BLM, BMAL1, BMP2, BMP4, BMP5, BMP6, BMPR2, BNIP3, BNIPL, BPNT2, BRAF, BRF2, BRINP1, BRSK1, BTBD7, BTG2, BTRC, C1QB, C4BPA, C9, CACNA1D, CALB1, CALCA, CALCR, CALM1, CALM3, CAMK2A, CARD9, CASK, CASP1, CASP14, CASP8, CASP9, CATSPER2, CATSPER4, CAV1, CAV3, CBFA2T3, CBFB, CBLIF, CCDC39, CCL1, CCL24, CCL3, CCL8, CCN2, CCR2, CCT3, CD1A, CD2, CD200, CD27, CD36, CD4, CD46, CD86, CDC37, CDC73, CDK2AP1, CDK5R1, CDY1B, CENPH, CENPQ, CENPV, CEP120, CFAP100, CGAS, CHD3, CHEK1, CHFR, CHMP6, CHODL, CHP1, CHRNA3, CHRNB2, CHRNB3, CHUK, CIC, CLEC16A, CLEC4E, CLSTN2, CLTRN, CNGA1, CNGA2, CNNM4, CNOT1, CNOT9, COL17A1, COL5A3, COMT, CORO1A, COX20, CPAMD8, CPNE5, CPSF7, CRADD, CRB2, CRHR1, CRLF2, CRTC1, CRYBA1, CSF1R, CSF2RA, CSF3, CSF3R, CSK, CSNK2B, CSPG4, CSRP3, CST2, CSTB, CTBP2, CTCFL, CTF1, CTPS2, CTR9, CTSG, CTSH, CTSK, CTSZ, CTTN, CUEDC2, CXCL11, CXCL9, CYBA, CYBB, CYP2S1, CYTH1, CYTL1, DAB2IP, DAXX, DBN1, DCAF1, DDIT3, DDIT4, DDT, DDX11, DDX20, DDX3X, DDX5, DDX60, DEFB126, DHFR, DHRS7C, DIAPH1, DIO3, DKK1, DLL1, DMTN, DNAAF4, DNASE1, DNASE1L3, DNM2, DNMT1, DNMT3B, DOCK2, DOCK9, DPH6, DPM3, DRD3, DSCAML1, DTNBP1, DUSP1, DVL2, DYNLT1, DYNLT2B, DYRK2, E2F6, EDN1, EDN2, EFNA5, EGFR, EHD3, EIF2AK2, EIF2AK4, EIF4A1, EIF4EBP2, ELF5, ELOVL1, EMC4, EMP2, EP300, EPHA3, EPHA4, EPHA7, EPHB2, EPOR, ERBB2, ERCC3, EREG, ERP29, ESD, ESPL1, ESPN, ESR1, ESYT2, ETF1, ETNK2, EVC, EXOC3, EYS, EZH2, F11, F2RL1, FADD, FAM107A, FAM110C, FAM9A, FBN1, FBXL20, FBXO7, FCAR, FCGR2A, FCGR2B, FCN1, FER, FERMT1, FES, FFAR2, FGF10, FGF8, FGFBP1, FGG, FIGN, FIGNL2, FKBP1A, FLNA, FLT3, FMN1, FMO1, FN1, FOXM1, FOXO1, FRZB, FUCA2, FURIN, FUT7, FUZ, FXN, FXR1, FZD3, G6PC1, G6PD, GABRA1, GABRA3, GADD45A, GADD45B, GADD45G, GADL1, GAS6, GATA3, GATA6, GCK, GDF7, GDNF, GFRAL, GIP, GJB2, GLI1, GLI2, GLI3, GLO1, GNB1, GNB3, GNG2, GORAB, GOT1, GPC1, GPLD1, GPRASP3, GPRC5B, GPSM2, GRB2, GREM1, GRID2, GRIK3, GRIN2A, GRN, GSTA4, GSTO1, GTSE1, H3-4, H3C15, H3C2, H3C7, H4C9, HADHB, HAND1, HAND2, HAP1, HBB, HBEGF, HCFC1, HDAC7, HES1, HFE, HGF, HIP1R, HLA-DMB, HLA-DPA1, HLA-DRB1, HLA-E, HMGCS1, HMOX1, HNF1B, HOXC11, HPX, HRG, HS6ST1, HSD17B12, HTRA1, HYAL1, ICAM1, ID4, IDH2, IFNA13, IFNA6, IFNB1, IFT140, IFT20, IGF2, IGFBP1, IGFBP2, IGFBP4, IGSF11, IHH, IHO1, IKBKG, IKZF3, IL10, IL15, IL17RA, IL1B, IL2, IL21, IL23A, IL24, IL38, IL6, IL6R, ILK, IMPACT, IMPDH2, ING2, INPP5F, INPP5K, IPO4, IPO5, IQGAP1, IRAK2, IRS1, IRS2, IRX1, ISM1, ITCH, ITGB2, ITGB7, ITPR3, JMY, JOSD2, JPH3, KAT2A, KCNB1, KCNC1, KCNC2, KCNE5, KCNIP2, KCNJ12, KCNN4, KCTD13, KCTD6, KDM1A, KDM4A, KDR, KIF5B, KIRREL1, KITLG, KLHL20, KLKB1, KRAS, KRT78, KRTAP13-2, KRTAP5-3, LAMA1, LAMA5, LAMTOR1, LARP4, LBH, LCE1C, LCN12, LEF1, LEO1, LFNG, LGALS3, LGR4, LHX1, LIME1, LMBRD1, LMOD3, LOX, LPAR1, LRP1, LRP2, LRP8, LRRC8C, LRRK2, LSS, LTC4S, LYN, LYPD1, MAD1L1, MADCAM1, MAGI2, MAK, MALL, MAP2K1, MAP2K4, MAP3K1, MAP3K7, MAP4K5, MAPK1, MAPK15, MAPK8, MATN2, MAX, MBD2, MCM3AP, MCM7, MCTS1, MDFIC, MDM4, MECP2, MEF2A, MEF2C, MEGF8, MEN1, METTL5, MGRN1, MIA3, MICAL2, MICU2, MMP13, MOAP1, MOGAT2, MOSPD2, MPV17, MRE11, MRGPRX2, MRPL43, MRPL44, MSH4, MST1R, MSX1, MSX2, MT-CYB, MT-ND6, MTCL1, MTMR4, MTMR9, MTNR1B, MTO1, MTOR, MTPN, MUC15, MUS81, MYBPC1, MYC, MYD88, MYH8, MYLK, MYOC, MYOCD, MYOD1, MYOG, MYORG, MZT1, NAGA, NANOS2, NASP, NCAPH2, NCBP3, NCF1, NCK1, NDFIP1, NDST3, NDUFV3, NEDD4, NEU4, NEUROD1, NF1, NF2, NFATC4, NFE2L1, NFKBIA, NIN, NKX6-1, NLGN2, NLRP3, NLRP6, NMD3, NOG, NOL9, NOS3, NOTCH2, NOX4, NPFF, NPPB, NPRL3, NR0B1, NRP1, NRXN1, NSD2, NSF, NSUN5, NT5E, NTN4, NTRK1, NUMA1, NUP54, NUP62, OCRL, ODF2, OGT, OMA1, OPA1, OPN4, OR10Q1, OR11H6, OR2F2, OR5A1, OR5A2, OR5T1, OR5T2, ORC2, OS9, OSR1, OTOR, OXTR, P2RX1, P2RX4, PACSIN1, PAFAH1B1, PANK1, PANX1, PARK7, PARP1, PARP10, PAX6, PAXIP1, PCDH12, PCK2, PCSK9, PDCD2, PDE4A, PDGFRA, PDHA1, PDILT, PDPK1, PDX1, PDXP, PFKFB1, PFN1, PGLYRP3, PHB1, PID1, PIK3C3, PIK3CD, PIK3R1, PIK3R3, PIN1, PINK1, PLA2G1B, PLA2G6, PLAG1, PLB1, PLEK, PLEKHG4, PLEKHG6, PLK1, PLK3, PLXNB1, PLXNB2, PML, PNMA2, PNOC, PNPLA5, POLDIP3, POLE4, POLR1C, POLR2D, POT1, POU3F1, POU4F2, PPARA, PPARG, PPARGC1B, PPP1R3G, PPP1R9B, PPP2R1A, PPP2R2A, PPP2R5A, PPP3CB, PRDM14, PRDM16, PRDM9, PRKAA1, PRKACA, PRKAR1A, PRKCE, PRKCQ, PRKD1, PRKN, PRL, PRLH, PRLR, PROX1, PRPF40B, PSMA1, PSMA8, PSMB10, PSMB6, PSMC1, PSMC5, PSMC6, PSMD11, PSMD6, PSMF1, PSPH, PSRC1, PTBP1, PTCH1, PTEN, PTGDR2, PTGS2, PTK7, PTTG1IP, PXN, PYCARD, PYHIN1, RAB27A, RAB3GAP1, RAC1, RAD17, RAE1, RALB, RAPGEF1, RASA1, RASL10B, RASL11B, RB1, RBM46, RBM5, RC3H1, RECQL5, RELN, REM2, REV3L, RFFL, RGCC, RHEB, RHOB, RIPK2, RND1, RNF146, RNF4, RNF6, RNLS, ROCK1, RORA, RPA3, RPL23A, RPL36A, RPS11, RPS15, RPS4X, RRP7A, RRP8, RSL24D1, RTTN, RYK, S100A9, S1PR1, SASH3, SATB2, SCARB1, SCFD2, SCX, SDC4, SDF4, SEC24A, SEC31B, SEMA4C, SEMA4G, SEMA5A, SEMG1, SERP1, SERPINA9, SERPING1, SESN3, SETX, SFPQ, SFRP1, SFRP2, SGO1, SGPL1, SH3BP4, SH3PXD2B, SHISA5, SHLD2, SHTN1, SIGLEC15, SIK1, SIRT1, SIRT2, SKA1, SLAMF6, SLC12A3, SLC1A3, SLC25A16, SLC25A26, SLC25A36, SLC25A6, SLC2A8, SLC31A1, SLC35C1, SLC44A4, SLC66A2, SLC8A3, SLC9A1, SLC9B2, SLCO2A1, SLN, SLPI, SLX1B, SMAD3, SMAD4, SMAD7, SMARCA4, SMARCA5, SMCHD1, SMTNL1, SMURF2, SNAI1, SNAP25, SNCA, SOCS4, SOD1, SP140, SPACA1, SPDL1, SPG11, SPO11, SPP1, SPTBN4, SPTBN5, SREBF1, SRP14, SRRM4, SRSF1, SSH1, SSRP1, STAG2, STAT5B, STAT6, STATH, STK11, STK3, STMN1, STX4, STX7, STXBP3, SUPT6H, SUSD2, SVIL, SYBU, SYK, SYT2, SYTL4, TAB2, TACSTD2, TAF1, TAF9B, TAL1, TBC1D14, TBC1D21, TBC1D2B, TBX1, TBX3, TBXA2R, TBXT, TERT, TESK1, TFCP2L1, TGFB2, TGFBR2, THADA, TIAM1, TICAM1, TIRAP, TJP2, TLN1, TLR10, TMBIM4, TMEM38B, TMEM91, TNFRSF12A, TNFRSF13C, TNFRSF18, TNFRSF19, TNFSF4, TNIK, TNKS2, TOGARAM1, TP53BP1, TRA2B, TRABD2A, TRADD, TREX1, TRH, TRIB3, TRIM15, TRIM21, TRIM71, TRIP13, TRIP4, TRPC3, TRPC6, TRUB2, TSC1, TSPAN13, TSPY4, TTK, TTPA, TUB, TXN, TXN2, UBAC2, UBE2B, UBE2C, UBE2N, UBQLN1, UCP2, UIMC1, UNC5B, UNG, UPF1, UQCRC2, USP33, USP7, VAMP4, VDR, VEGFA, VIL1, VIM, VMA22, VNN1, VPS4B, VSNL1, VWA2, WAC, WDR35, WDR48, WDR5, WDR62, WFDC1, WNK4, WNT1, WNT3, WNT3A, WNT4, WNT7A, WNT9B, WRN, WTIP, WWTR1, XRN2, YJU2, YOD1, YWHAH, ZBTB7A, ZC3H10, ZEB1, ZFAND1, ZFP36, ZFP36L1, ZFP36L2, ZFYVE27, ZNF385A, ZP3, ZRANB1, ZSWIM8
Column: bt-30-1-98-supple2.xlsx-GO_BP-Unnamed_125

Paper: PMC8724844 (part 56 of 138)
